Gene lists read by software from the paper's tables and supplementary files (Rummagene). Names were converted to human gene symbols, whatever the organism studied; row order is not kept.

Genes (8): IL5RA SIGLEC8 IL15 IL13 TNF TSLP IL9 TGFB1
Column: v1.xml-Table_3-Target

Paper: PMC8063595
